Paper: PMC6563679
Source: Rummagene, which extracts columns of genes from supplementary tables. Genes are given as human symbols even where the study used another organism, and not in the table's order.

Column: fendo-10-00361.nxml--Gene_Name
Caption: A_24_P683553, A_24_P916979 located in distinct chromosomes were not annotated with any molecular function yet (**Table 2**)  Differentially co-expressed genes represented in the core moduleCEACAM6CYP4B1EIF2S2HID1IFFO1MYO18APDCD2SGIP1SWSAP1A_24_P127621 A_24_P255786 A_24_P683553 A_24_P916979
Genes (9): SWSAP1, PDCD2, IFFO1, CEACAM6, MYO18A, CYP4B1, EIF2S2, SGIP1, HID1
